Paper: PMC5842605
Source: Rummagene, which extracts columns of genes from supplementary tables. Genes are given as human symbols even where the study used another organism, and not in the table's order.

Column: 13569_2018_Article_90.nxml--Gene
Caption: sarcoma, alveolar rhabdomyosarcoma, and leiomyosarcoma. The results of this analysis are outlined in Table **3**  Predicted kinase inhibitorsKITImatinib, Sorafenib, Dasatanib, Sunitinib, Nilotinib, Pazopanib, Axitinib, CabozantinibALKABL2NTRK1JAK2
Genes (5): NTRK1, JAK2, ABL2, ALK, KIT
